Paper: PMC5754050
Source: Rummagene, which extracts columns of genes from supplementary tables. Genes are given as human symbols even where the study used another organism, and not in the table's order.

Column: pgen.1007127.s011.docx-0-Antibody
Caption: Details of FACS reagents and combinations used for each analysis are listed in **S2**  Details of flow cytometry reagents.(DOCX)  Click here for additional data file
Genes (18): CD24, CD34, CD3E, CD4, CD44, CD48, CD5, CD55, CD8A, CDH5, CXCR4, GP5, ITGA2B, ITGB1, PECAM1, PTPRC, SLAMF1, SPN
